Gene lists read by software from the paper's tables and supplementary files (Rummagene). Names were converted to human gene symbols, whatever the organism studied; row order is not kept.

Genes (7): ZNF692, MT1G, LNX2, ZEB1, OSGIN1, SEC14L1, RBPMS
Column: supp_jem.20130736_JEM_20130736_TableS2.xlsx-sig6nolsc_txt-Unnamed_974
Caption: Supplemental Material

Genes (6): RELA, SEC61A2, MT1H, ZFP1, ZNF74, OPN1MW
Column: supp_jem.20130736_JEM_20130736_TableS2.xlsx-sig6nolsc_txt-Unnamed_975
Caption: Supplemental Material

Genes (6): ZNF84, OR3A2, ZNF148, UPF1, SEMA4A, MT1X
Column: supp_jem.20130736_JEM_20130736_TableS2.xlsx-sig6nolsc_txt-Unnamed_976
Caption: Supplemental Material

Genes (6): MT2A, RER1, SENP3, OTOP2, ZBTB14, ZSCAN12
Column: supp_jem.20130736_JEM_20130736_TableS2.xlsx-sig6nolsc_txt-Unnamed_977
Caption: Supplemental Material

Genes (5): MT3, OTOR, ZNHIT3, MSRB1, RERE
Column: supp_jem.20130736_JEM_20130736_TableS2.xlsx-sig6nolsc_txt-Unnamed_978
Caption: Supplemental Material

Genes (5): MTAP, REXO4, SERPINB5, ZRANB3, OTUB1
Column: supp_jem.20130736_JEM_20130736_TableS2.xlsx-sig6nolsc_txt-Unnamed_979
Caption: Supplemental Material

Genes (5): ZFP90, SGCE, RHOC, MXD1, PALM2AKAP2
Column: supp_jem.20130736_JEM_20130736_TableS2.xlsx-sig6nolsc_txt-Unnamed_985
Caption: Supplemental Material

Genes (5): SH2D3A, ZKSCAN1, RIN3, MYD88, PAPPA
Column: supp_jem.20130736_JEM_20130736_TableS2.xlsx-sig6nolsc_txt-Unnamed_987
Caption: Supplemental Material

Genes (5): RING1, PAPSS2, ZMYND11, SH3BGRL3, MYEF2
Column: supp_jem.20130736_JEM_20130736_TableS2.xlsx-sig6nolsc_txt-Unnamed_988
Caption: Supplemental Material

Genes (5): PARD6G, SH3BP2, RNASEL, MYO10, ZNRF1
Column: supp_jem.20130736_JEM_20130736_TableS2.xlsx-sig6nolsc_txt-Unnamed_989
Caption: Supplemental Material

Genes (5): ZRSR2, MYO5B, RND3, SH3GLB2, PARVB
Column: supp_jem.20130736_JEM_20130736_TableS2.xlsx-sig6nolsc_txt-Unnamed_991
Caption: Supplemental Material

Genes (5): PIGR, NOP56, SCCPDH, ADGRL1, NHERF2
Column: supp_jem.20130736_JEM_20130736_TableS2.xlsx-sig6nolsc_txt-Unnamed_1023
Caption: Supplemental Material

Genes (5): LPIN2, NOL6, PIK3C2A, SCD, SLC9A6
Column: supp_jem.20130736_JEM_20130736_TableS2.xlsx-sig6nolsc_txt-Unnamed_1024
Caption: Supplemental Material

Genes (5): SLCO4A1, PIK3CD, SCRN1, PIDD1, NOLC1
Column: supp_jem.20130736_JEM_20130736_TableS2.xlsx-sig6nolsc_txt-Unnamed_1025
Caption: Supplemental Material

Genes (5): SMAD3, LRFN3, SDF2, NOVA2, PIK3R2
Column: supp_jem.20130736_JEM_20130736_TableS2.xlsx-sig6nolsc_txt-Unnamed_1026
Caption: Supplemental Material

Genes (5): KDM5C, NIPAL1, PITPNC1, LRIG1, SEC24C
Column: supp_jem.20130736_JEM_20130736_TableS2.xlsx-sig6nolsc_txt-Unnamed_1028
Caption: Supplemental Material

Genes (5): SMTN, SEC61A2, LRP11, NPC1, PITX3
Column: supp_jem.20130736_JEM_20130736_TableS2.xlsx-sig6nolsc_txt-Unnamed_1029
Caption: Supplemental Material

Genes (5): PKDREJ, SMURF1, SELENBP1, NPM1, LRP12
Column: supp_jem.20130736_JEM_20130736_TableS2.xlsx-sig6nolsc_txt-Unnamed_1030
Caption: Supplemental Material

Genes (5): NPM3, PLA2G4F, SEMA3F, SMYD3, MACROD1
Column: supp_jem.20130736_JEM_20130736_TableS2.xlsx-sig6nolsc_txt-Unnamed_1031
Caption: Supplemental Material

Genes (5): SNF8, PLCH1, LRP4, NR3C1, SEMA4A
Column: supp_jem.20130736_JEM_20130736_TableS2.xlsx-sig6nolsc_txt-Unnamed_1032
Caption: Supplemental Material

Genes (5): SEMA6B, LRP8, PLD4, NR4A3, SNN
Column: supp_jem.20130736_JEM_20130736_TableS2.xlsx-sig6nolsc_txt-Unnamed_1033
Caption: Supplemental Material

Genes (5): SENP3, SNTB2, NRBF2, LRRC1, PLEKHA8
Column: supp_jem.20130736_JEM_20130736_TableS2.xlsx-sig6nolsc_txt-Unnamed_1034
Caption: Supplemental Material

Genes (5): SNX15, NRG1, LRRC34, PLEKHG3, SERF2
Column: supp_jem.20130736_JEM_20130736_TableS2.xlsx-sig6nolsc_txt-Unnamed_1035
Caption: Supplemental Material

Genes (5): SERHL2, CAPN15, PLN, NRIP1, LRRC45
Column: supp_jem.20130736_JEM_20130736_TableS2.xlsx-sig6nolsc_txt-Unnamed_1036
Caption: Supplemental Material

Genes (5): PLXNA4, LRRC8B, SORBS3, SERPINB6, NRP1
Column: supp_jem.20130736_JEM_20130736_TableS2.xlsx-sig6nolsc_txt-Unnamed_1037
Caption: Supplemental Material

Genes (5): LRRC8D, SERPINH1, PNCK, NRP2, SOS2
Column: supp_jem.20130736_JEM_20130736_TableS2.xlsx-sig6nolsc_txt-Unnamed_1038
Caption: Supplemental Material

Genes (5): CEP97, SF1, PNMT, OAF, SOX4
Column: supp_jem.20130736_JEM_20130736_TableS2.xlsx-sig6nolsc_txt-Unnamed_1039
Caption: Supplemental Material

Genes (5): PNPLA2, SF3A1, NSUN2, SP1, LRRK1
Column: supp_jem.20130736_JEM_20130736_TableS2.xlsx-sig6nolsc_txt-Unnamed_1040
Caption: Supplemental Material

Genes (5): POLD4, LRRN1, SPAG4, NT5E, SF3A2
Column: supp_jem.20130736_JEM_20130736_TableS2.xlsx-sig6nolsc_txt-Unnamed_1041
Caption: Supplemental Material

Genes (5): LSM11, SPAG9, POLR2J, SF3B2, NUDC
Column: supp_jem.20130736_JEM_20130736_TableS2.xlsx-sig6nolsc_txt-Unnamed_1042
Caption: Supplemental Material

Genes (5): POLRMT, SF3B4, NUP58, SPHK1, LSM8
Column: supp_jem.20130736_JEM_20130736_TableS2.xlsx-sig6nolsc_txt-Unnamed_1043
Caption: Supplemental Material

Genes (5): CEP83, SFN, LYSMD2, SPRED2, POMC
Column: supp_jem.20130736_JEM_20130736_TableS2.xlsx-sig6nolsc_txt-Unnamed_1044
Caption: Supplemental Material

Genes (5): MBOAT2, SPRY4, SH3BGRL3, POU2F3, LZTS1
Column: supp_jem.20130736_JEM_20130736_TableS2.xlsx-sig6nolsc_txt-Unnamed_1045
Caption: Supplemental Material

Genes (5): SPTAN1, OASL, TMEM97, SH3BP4, POU4F1
Column: supp_jem.20130736_JEM_20130736_TableS2.xlsx-sig6nolsc_txt-Unnamed_1046
Caption: Supplemental Material

Genes (5): MAD1L1, SH3GLB2, POU6F1, OCLN, SPTLC2
Column: supp_jem.20130736_JEM_20130736_TableS2.xlsx-sig6nolsc_txt-Unnamed_1047
Caption: Supplemental Material

Genes (5): PPFIA3, SQSTM1, MADD, SHMT1, ODC1
Column: supp_jem.20130736_JEM_20130736_TableS2.xlsx-sig6nolsc_txt-Unnamed_1048
Caption: Supplemental Material

Genes (5): PPP1R12C, SREBF2, OGDH, SIL1, MAML1
Column: supp_jem.20130736_JEM_20130736_TableS2.xlsx-sig6nolsc_txt-Unnamed_1050
Caption: Supplemental Material

Genes (5): PMEL, PPP1R14B, SIGMAR1, MAN1A2, RAD54L2
Column: supp_jem.20130736_JEM_20130736_TableS2.xlsx-sig6nolsc_txt-Unnamed_1051
Caption: Supplemental Material

Genes (5): SRPK1, SIPA1L3, MAN1C1, OR1F1, PPP1R15A
Column: supp_jem.20130736_JEM_20130736_TableS2.xlsx-sig6nolsc_txt-Unnamed_1052
Caption: Supplemental Material

Genes (5): ORMDL2, SRPX2, SKP1, PPP1R1A, MAN2C1
Column: supp_jem.20130736_JEM_20130736_TableS2.xlsx-sig6nolsc_txt-Unnamed_1053
Caption: Supplemental Material

Genes (5): SLC12A2, PPP2CB, SSRP1, MANEA, OSBP2
Column: supp_jem.20130736_JEM_20130736_TableS2.xlsx-sig6nolsc_txt-Unnamed_1054
Caption: Supplemental Material

Genes (5): ZNRD2, PPP2R2B, OSBPL2, SLC12A4, MANEAL
Column: supp_jem.20130736_JEM_20130736_TableS2.xlsx-sig6nolsc_txt-Unnamed_1055
Caption: Supplemental Material

Genes (5): OSBPL8, PPP2R2C, ST14, MAP2K4, SLC12A7
Column: supp_jem.20130736_JEM_20130736_TableS2.xlsx-sig6nolsc_txt-Unnamed_1056
Caption: Supplemental Material

Genes (5): PQBP1, OSTM1, SLC16A3, MAP3K2, ST3GAL1
Column: supp_jem.20130736_JEM_20130736_TableS2.xlsx-sig6nolsc_txt-Unnamed_1057
Caption: Supplemental Material

Genes (5): SLC66A2, MAP3K5, OXCT1, ST3GAL4, SLC17A7
Column: supp_jem.20130736_JEM_20130736_TableS2.xlsx-sig6nolsc_txt-Unnamed_1058
Caption: Supplemental Material

Genes (5): PRDM6, SLC19A1, OXSR1, ST3GAL5, MAP3K8
Column: supp_jem.20130736_JEM_20130736_TableS2.xlsx-sig6nolsc_txt-Unnamed_1059
Caption: Supplemental Material

Genes (5): PRDM8, MAP4, ST6GALNAC2, SLC1A4, SREK1IP1
Column: supp_jem.20130736_JEM_20130736_TableS2.xlsx-sig6nolsc_txt-Unnamed_1060
Caption: Supplemental Material

Genes (5): SLC1A5, PREX1, MAPK12, P4HB, STIP1
Column: supp_jem.20130736_JEM_20130736_TableS2.xlsx-sig6nolsc_txt-Unnamed_1061
Caption: Supplemental Material

Genes (5): STK10, MAPK7, PA2G4, SLC22A17, PRG2
Column: supp_jem.20130736_JEM_20130736_TableS2.xlsx-sig6nolsc_txt-Unnamed_1062
Caption: Supplemental Material

Genes (5): STK24, SLC67A1, PACSIN1, PRKCG, MAPK9
Column: supp_jem.20130736_JEM_20130736_TableS2.xlsx-sig6nolsc_txt-Unnamed_1063
Caption: Supplemental Material

Genes (5): PRM3, SLC25A20, MAPT, STRN4, PAICS
Column: supp_jem.20130736_JEM_20130736_TableS2.xlsx-sig6nolsc_txt-Unnamed_1065
Caption: Supplemental Material

Genes (5): SLC27A3, STX12, PANX1, MARCKSL1, NDUFAF7
Column: supp_jem.20130736_JEM_20130736_TableS2.xlsx-sig6nolsc_txt-Unnamed_1066
Caption: Supplemental Material

Genes (5): STYXL1, MARK1, PRRT2, MTPAP, SLC2A10
Column: supp_jem.20130736_JEM_20130736_TableS2.xlsx-sig6nolsc_txt-Unnamed_1067
Caption: Supplemental Material

Genes (5): PAPPA2, MARVELD1, SUPT6H, SLC2A11, PRSS16
Column: supp_jem.20130736_JEM_20130736_TableS2.xlsx-sig6nolsc_txt-Unnamed_1068
Caption: Supplemental Material

Genes (5): MARVELD2, PRSS27, SYDE1, PAQR5, SLC2A4RG
Column: supp_jem.20130736_JEM_20130736_TableS2.xlsx-sig6nolsc_txt-Unnamed_1069
Caption: Supplemental Material

Genes (5): MARVELD3, SLC30A3, PAQR8, TAF10, PSCA
Column: supp_jem.20130736_JEM_20130736_TableS2.xlsx-sig6nolsc_txt-Unnamed_1070
Caption: Supplemental Material

Genes (5): TAF6, MAST2, PSG6, SLC37A1, NAMPT
Column: supp_jem.20130736_JEM_20130736_TableS2.xlsx-sig6nolsc_txt-Unnamed_1072
Caption: Supplemental Material

Genes (5): MAZ, PSMD13, SLC39A8, TAGLN, PBX4
Column: supp_jem.20130736_JEM_20130736_TableS2.xlsx-sig6nolsc_txt-Unnamed_1073
Caption: Supplemental Material

Genes (5): PTAFR, TALDO1, PC, MBD4, SLC6A6
Column: supp_jem.20130736_JEM_20130736_TableS2.xlsx-sig6nolsc_txt-Unnamed_1074
Caption: Supplemental Material

Genes (5): TAPBP, PCBP3, SLC6A8, MBNL1, PTCD1
Column: supp_jem.20130736_JEM_20130736_TableS2.xlsx-sig6nolsc_txt-Unnamed_1075
Caption: Supplemental Material

Genes (5): SLC6A9, MBP, PCDH1, TAPBPL, AAMDC
Column: supp_jem.20130736_JEM_20130736_TableS2.xlsx-sig6nolsc_txt-Unnamed_1076
Caption: Supplemental Material

Genes (5): TBC1D10B, SLC7A11, PTGER1, MCAM, PCDHA5
Column: supp_jem.20130736_JEM_20130736_TableS2.xlsx-sig6nolsc_txt-Unnamed_1077
Caption: Supplemental Material

Genes (5): PCDHGC3, SLC7A8, PTGES2, MCM3, TBC1D22B
Column: supp_jem.20130736_JEM_20130736_TableS2.xlsx-sig6nolsc_txt-Unnamed_1078
Caption: Supplemental Material

Genes (5): SLC9A1, TBC1D8, MCM4, PCGF1, PTH1R
Column: supp_jem.20130736_JEM_20130736_TableS2.xlsx-sig6nolsc_txt-Unnamed_1079
Caption: Supplemental Material

Genes (5): PCGF3, MCM5, TWF2, NHERF2, TBL2
Column: supp_jem.20130736_JEM_20130736_TableS2.xlsx-sig6nolsc_txt-Unnamed_1080
Caption: Supplemental Material

Genes (5): PTMA, PCMT1, MCM6, SLC9A6, TBL3
Column: supp_jem.20130736_JEM_20130736_TableS2.xlsx-sig6nolsc_txt-Unnamed_1081
Caption: Supplemental Material

Genes (5): SLC9A8, PTOV1, PCOLCE2, TBX2, MCM7
Column: supp_jem.20130736_JEM_20130736_TableS2.xlsx-sig6nolsc_txt-Unnamed_1082
Caption: Supplemental Material

Genes (5): MED15, PTP4A3, MCM8, SLCO3A1, TBX3
Column: supp_jem.20130736_JEM_20130736_TableS2.xlsx-sig6nolsc_txt-Unnamed_1083
Caption: Supplemental Material

Genes (5): TCOF1, SLCO4A1, MCOLN2, PTPN5, PCSK6
Column: supp_jem.20130736_JEM_20130736_TableS2.xlsx-sig6nolsc_txt-Unnamed_1084
Caption: Supplemental Material

Genes (5): SMAD3, TCTA, MCOLN3, PTPRA, PCSK7
Column: supp_jem.20130736_JEM_20130736_TableS2.xlsx-sig6nolsc_txt-Unnamed_1085
Caption: Supplemental Material

Genes (5): PTPRH, SMARCA4, SAXO6, TEAD1, PDAP1
Column: supp_jem.20130736_JEM_20130736_TableS2.xlsx-sig6nolsc_txt-Unnamed_1086
Caption: Supplemental Material

Genes (5): PTPRS, SMARCD1, PDCD11, USE1, TEAD3
Column: supp_jem.20130736_JEM_20130736_TableS2.xlsx-sig6nolsc_txt-Unnamed_1087
Caption: Supplemental Material

Genes (5): PDE4DIP, TES, PVR, MECP2, KDM5C
Column: supp_jem.20130736_JEM_20130736_TableS2.xlsx-sig6nolsc_txt-Unnamed_1089
Caption: Supplemental Material

Genes (5): MEIS2, PDGFRL, SMPD2, TEX261, NECTIN2
Column: supp_jem.20130736_JEM_20130736_TableS2.xlsx-sig6nolsc_txt-Unnamed_1090
Caption: Supplemental Material

Genes (5): MESD, ZFAND3, PWP2, PDIA3, SMURF1
Column: supp_jem.20130736_JEM_20130736_TableS2.xlsx-sig6nolsc_txt-Unnamed_1091
Caption: Supplemental Material

Genes (5): SMYD3, PWWP2B, TFAP2A, PDIA5, MESP1
Column: supp_jem.20130736_JEM_20130736_TableS2.xlsx-sig6nolsc_txt-Unnamed_1092
Caption: Supplemental Material

Genes (5): PDIA6, SNAP25, PXMP4, METRN, TFPI2
Column: supp_jem.20130736_JEM_20130736_TableS2.xlsx-sig6nolsc_txt-Unnamed_1093
Caption: Supplemental Material

Genes (5): TGFA, MFAP3L, SND1, PDLIM2, PYGO1
Column: supp_jem.20130736_JEM_20130736_TableS2.xlsx-sig6nolsc_txt-Unnamed_1094
Caption: Supplemental Material

Genes (5): MFGE8, TGFB1I1, PDLIM4, PYGO2, SNF8
Column: supp_jem.20130736_JEM_20130736_TableS2.xlsx-sig6nolsc_txt-Unnamed_1095
Caption: Supplemental Material

Genes (5): TGFBI, RAB35, PDLIM5, SNX11, MFHAS1
Column: supp_jem.20130736_JEM_20130736_TableS2.xlsx-sig6nolsc_txt-Unnamed_1096
Caption: Supplemental Material

Genes (5): PDLIM7, MGAT4A, RAB40C, SNX15, MYO18A
Column: supp_jem.20130736_JEM_20130736_TableS2.xlsx-sig6nolsc_txt-Unnamed_1097
Caption: Supplemental Material

Genes (5): RIMS4, STX3, MICB, PKP1, TRAM1
Column: supp_jem.20130736_JEM_20130736_TableS2.xlsx-sig6nolsc_txt-Unnamed_1134
Caption: Supplemental Material

Genes (5): PKP2, SUMO3, RIN3, MID2, TRAM2
Column: supp_jem.20130736_JEM_20130736_TableS2.xlsx-sig6nolsc_txt-Unnamed_1135
Caption: Supplemental Material

Genes (5): MLH1, SUPT6H, PKP3, CARMIL2, TREX2
Column: supp_jem.20130736_JEM_20130736_TableS2.xlsx-sig6nolsc_txt-Unnamed_1136
Caption: Supplemental Material

Genes (5): TRIM29, SYK, RNF151, PLA2G4A, AFDN
Column: supp_jem.20130736_JEM_20130736_TableS2.xlsx-sig6nolsc_txt-Unnamed_1137
Caption: Supplemental Material

Genes (5): MMP15, PLAU, TACC2, TRIM3, RNF187
Column: supp_jem.20130736_JEM_20130736_TableS2.xlsx-sig6nolsc_txt-Unnamed_1138
Caption: Supplemental Material

Genes (5): TAF1C, PLAUR, MNS1, TRIM34, MARCHF10
Column: supp_jem.20130736_JEM_20130736_TableS2.xlsx-sig6nolsc_txt-Unnamed_1139
Caption: Supplemental Material

Genes (5): RNF31, TAF6, PLCXD1, MTARC2, TRIO
Column: supp_jem.20130736_JEM_20130736_TableS2.xlsx-sig6nolsc_txt-Unnamed_1140
Caption: Supplemental Material

Genes (5): TSC22D4, PLEC, RNPEPL1, MPHOSPH9, TAF6L
Column: supp_jem.20130736_JEM_20130736_TableS2.xlsx-sig6nolsc_txt-Unnamed_1141
Caption: Supplemental Material

Genes (5): PTBP3, MPPE1, TSPAN14, TAPBP, PLEKHG3
Column: supp_jem.20130736_JEM_20130736_TableS2.xlsx-sig6nolsc_txt-Unnamed_1143
Caption: Supplemental Material

Genes (5): TAPBPL, MPPED1, TSPAN4, ROM1, PLEKHG5
Column: supp_jem.20130736_JEM_20130736_TableS2.xlsx-sig6nolsc_txt-Unnamed_1144
Caption: Supplemental Material

Genes (5): ROR2, TSPAN6, PLEKHM1, MRAS, TBC1D10B
Column: supp_jem.20130736_JEM_20130736_TableS2.xlsx-sig6nolsc_txt-Unnamed_1145
Caption: Supplemental Material

Genes (5): RORC, TBC1D17, MRE11, TTC9, PLGLB2
Column: supp_jem.20130736_JEM_20130736_TableS2.xlsx-sig6nolsc_txt-Unnamed_1146
Caption: Supplemental Material

Genes (5): MRPL17, TUBA1C, TBC1D2, PLK3, AMER1
Column: supp_jem.20130736_JEM_20130736_TableS2.xlsx-sig6nolsc_txt-Unnamed_1147
Caption: Supplemental Material

Genes (5): MRPS2, TBX4, PMAIP1, SBSPON, POLR1F
Column: supp_jem.20130736_JEM_20130736_TableS2.xlsx-sig6nolsc_txt-Unnamed_1152
Caption: Supplemental Material

Genes (5): TXNDC5, RPL10, TBX6, PNLIPRP3, MRPS26
Column: supp_jem.20130736_JEM_20130736_TableS2.xlsx-sig6nolsc_txt-Unnamed_1153
Caption: Supplemental Material

Genes (5): MSH6, PNMA2, TXNL4A, RPL23A, TCEA2
Column: supp_jem.20130736_JEM_20130736_TableS2.xlsx-sig6nolsc_txt-Unnamed_1154
Caption: Supplemental Material

Genes (5): TMBIM6, RPL27, PNN, TXNRD1, MSRB3
Column: supp_jem.20130736_JEM_20130736_TableS2.xlsx-sig6nolsc_txt-Unnamed_1155
Caption: Supplemental Material

Genes (5): PNPLA2, TERF2, RPL27A, MSX1, TYRP1
Column: supp_jem.20130736_JEM_20130736_TableS2.xlsx-sig6nolsc_txt-Unnamed_1156
Caption: Supplemental Material

Genes (5): MSX2, UBE2A, RPL29, PNPLA5, TFAP2A
Column: supp_jem.20130736_JEM_20130736_TableS2.xlsx-sig6nolsc_txt-Unnamed_1157
Caption: Supplemental Material

Genes (5): RPL36, MTCH1, PNRC2, TFAP2B, UBN1
Column: supp_jem.20130736_JEM_20130736_TableS2.xlsx-sig6nolsc_txt-Unnamed_1158
Caption: Supplemental Material

Genes (5): POFUT1, TFF3, RPL37A, UBTD1, MTCP1
Column: supp_jem.20130736_JEM_20130736_TableS2.xlsx-sig6nolsc_txt-Unnamed_1159
Caption: Supplemental Material

Genes (5): MTSS1, RPL38, POLG, UCP2, TGFA
Column: supp_jem.20130736_JEM_20130736_TableS2.xlsx-sig6nolsc_txt-Unnamed_1160
Caption: Supplemental Material

Genes (5): RPLP2, POLH, TGFBI, UGDH, MTUS1
Column: supp_jem.20130736_JEM_20130736_TableS2.xlsx-sig6nolsc_txt-Unnamed_1161
Caption: Supplemental Material

Genes (5): UGT1A10, RPS10, MTX1, PORCN, THBD
Column: supp_jem.20130736_JEM_20130736_TableS2.xlsx-sig6nolsc_txt-Unnamed_1162
Caption: Supplemental Material

Genes (5): UNC5B, POU2F3, MUC6, MYO18A, RPS11
Column: supp_jem.20130736_JEM_20130736_TableS2.xlsx-sig6nolsc_txt-Unnamed_1163
Caption: Supplemental Material

Genes (5): POU4F2, TIMM17B, UPK2, MXI1, RPS19
Column: supp_jem.20130736_JEM_20130736_TableS2.xlsx-sig6nolsc_txt-Unnamed_1165
Caption: Supplemental Material

Genes (5): UPK3A, RPS20, PPARD, MYB, TIMM50
Column: supp_jem.20130736_JEM_20130736_TableS2.xlsx-sig6nolsc_txt-Unnamed_1166
Caption: Supplemental Material

Genes (5): UPK3B, MYBL1, RPS6KB2, PPBP, TIMP1
Column: supp_jem.20130736_JEM_20130736_TableS2.xlsx-sig6nolsc_txt-Unnamed_1167
Caption: Supplemental Material

Genes (5): RRAD, PPFIA1, MYCL, TIMP3, UPP1
Column: supp_jem.20130736_JEM_20130736_TableS2.xlsx-sig6nolsc_txt-Unnamed_1168
Caption: Supplemental Material

Genes (5): RRBP1, PPIB, USP33, TINF2, MYH10
Column: supp_jem.20130736_JEM_20130736_TableS2.xlsx-sig6nolsc_txt-Unnamed_1169
Caption: Supplemental Material

Genes (5): MYL9, TLN1, PPIF, UTRN, RSPO1
Column: supp_jem.20130736_JEM_20130736_TableS2.xlsx-sig6nolsc_txt-Unnamed_1170
Caption: Supplemental Material

Genes (5): MYLK, PPM1J, UVRAG, RTKN, TM7SF2
Column: supp_jem.20130736_JEM_20130736_TableS2.xlsx-sig6nolsc_txt-Unnamed_1171
Caption: Supplemental Material

Genes (5): MYO1D, TM9SF1, UXS1, RTN4RL1, PPP1CB
Column: supp_jem.20130736_JEM_20130736_TableS2.xlsx-sig6nolsc_txt-Unnamed_1172
Caption: Supplemental Material

Genes (5): VAC14, TM9SF4, PPP1R10, KAT6A, RUNX3
Column: supp_jem.20130736_JEM_20130736_TableS2.xlsx-sig6nolsc_txt-Unnamed_1173
Caption: Supplemental Material

Genes (5): TMC6, RUSC2, VAMP2, N4BP3, PPP1R15A
Column: supp_jem.20130736_JEM_20130736_TableS2.xlsx-sig6nolsc_txt-Unnamed_1174
Caption: Supplemental Material

Genes (5): SAP30L, CCDC136, PPP2R2A, TMED3, VAMP3
Column: supp_jem.20130736_JEM_20130736_TableS2.xlsx-sig6nolsc_txt-Unnamed_1175
Caption: Supplemental Material

Genes (5): PPP2R2D, PPP6R1, C2CD2L, NAGPA, VAPB
Column: supp_jem.20130736_JEM_20130736_TableS2.xlsx-sig6nolsc_txt-Unnamed_1176
Caption: Supplemental Material

Genes (5): NAP1L4, VARS1, PPP6R2, TMEM62, PPP2R5B
Column: supp_jem.20130736_JEM_20130736_TableS2.xlsx-sig6nolsc_txt-Unnamed_1177
Caption: Supplemental Material

Genes (5): NAPA, VASP, TMEM63A, PPP4R1, SARDH
Column: supp_jem.20130736_JEM_20130736_TableS2.xlsx-sig6nolsc_txt-Unnamed_1178
Caption: Supplemental Material

Genes (5): VAX2, PRDM1, NAPEPLD, SCAND1, TMPRSS2
Column: supp_jem.20130736_JEM_20130736_TableS2.xlsx-sig6nolsc_txt-Unnamed_1180
Caption: Supplemental Material

Genes (5): TMSB4Y, VEGFA, NARF, SCARA5, PRDM16
Column: supp_jem.20130736_JEM_20130736_TableS2.xlsx-sig6nolsc_txt-Unnamed_1181
Caption: Supplemental Material

Genes (5): NASP, SCARF2, TNFAIP1, VEGFB, PRDX1
Column: supp_jem.20130736_JEM_20130736_TableS2.xlsx-sig6nolsc_txt-Unnamed_1182
Caption: Supplemental Material

Genes (5): NAV1, PRDX4, VGLL1, HSD11B1L, TNFRSF13B
Column: supp_jem.20130736_JEM_20130736_TableS2.xlsx-sig6nolsc_txt-Unnamed_1183
Caption: Supplemental Material

Genes (5): NBL1, SCN2B, TNFRSF21, EZR, HELZ2
Column: supp_jem.20130736_JEM_20130736_TableS2.xlsx-sig6nolsc_txt-Unnamed_1184
Caption: Supplemental Material

Genes (5): PRKCD, TNIK, NBPF3, SCT, VPS37B
Column: supp_jem.20130736_JEM_20130736_TableS2.xlsx-sig6nolsc_txt-Unnamed_1186
Caption: Supplemental Material

Genes (5): PRLR, NCKIPSD, SCUBE1, VPS4A, TNIP1
Column: supp_jem.20130736_JEM_20130736_TableS2.xlsx-sig6nolsc_txt-Unnamed_1187
Caption: Supplemental Material

Genes (5): VTI1B, NCOA1, TOP3A, SCUBE3, PRNP
Column: supp_jem.20130736_JEM_20130736_TableS2.xlsx-sig6nolsc_txt-Unnamed_1188
Caption: Supplemental Material

Genes (5): WASF2, LRRC59, NEFL, SDK1, TPCN1
Column: supp_jem.20130736_JEM_20130736_TableS2.xlsx-sig6nolsc_txt-Unnamed_1191
Caption: Supplemental Material

Genes (5): PROCR, CAVIN2, EIF4H, NSMF, TPK1
Column: supp_jem.20130736_JEM_20130736_TableS2.xlsx-sig6nolsc_txt-Unnamed_1192
Caption: Supplemental Material

Genes (5): RCC1L, SEC14L4, TPP1, PRPF19, NEO1
Column: supp_jem.20130736_JEM_20130736_TableS2.xlsx-sig6nolsc_txt-Unnamed_1193
Caption: Supplemental Material

Genes (5): LONP1, TRA2A, SEMA6B, WDR1, NFATC2IP
Column: supp_jem.20130736_JEM_20130736_TableS2.xlsx-sig6nolsc_txt-Unnamed_1195
Caption: Supplemental Material

Genes (5): PRSS22, SEMA6D, TRADD, DCAF8, NFATC3
Column: supp_jem.20130736_JEM_20130736_TableS2.xlsx-sig6nolsc_txt-Unnamed_1196
Caption: Supplemental Material

Genes (5): NFIA, WEE1, TRAF2, PRSS8, SERINC2
Column: supp_jem.20130736_JEM_20130736_TableS2.xlsx-sig6nolsc_txt-Unnamed_1197
Caption: Supplemental Material

Genes (5): NFIB, NSD2, CYTH4, TRAFD1, SEZ6L2
Column: supp_jem.20130736_JEM_20130736_TableS2.xlsx-sig6nolsc_txt-Unnamed_1198
Caption: Supplemental Material

Genes (5): NFIC, PSD4, WIZ, RNF216, SF3A2
Column: supp_jem.20130736_JEM_20130736_TableS2.xlsx-sig6nolsc_txt-Unnamed_1199
Caption: Supplemental Material

Genes (5): SFRP1, TRIB2, WNT11, NFIL3, PSEN1
Column: supp_jem.20130736_JEM_20130736_TableS2.xlsx-sig6nolsc_txt-Unnamed_1200
Caption: Supplemental Material

Genes (5): NFIX, PSIP1, WNT4, SFTPB, TRIM2
Column: supp_jem.20130736_JEM_20130736_TableS2.xlsx-sig6nolsc_txt-Unnamed_1201
Caption: Supplemental Material

Genes (5): TRIM26, PSMA1, SFTPC, WNT7B, NFKBIB
Column: supp_jem.20130736_JEM_20130736_TableS2.xlsx-sig6nolsc_txt-Unnamed_1202
Caption: Supplemental Material

Genes (5): SFXN4, TRIM3, PSMC3, NGLY1, XRCC3
Column: supp_jem.20130736_JEM_20130736_TableS2.xlsx-sig6nolsc_txt-Unnamed_1203
Caption: Supplemental Material

Genes (5): PSMD12, SFXN5, TRIM38, ZC3H18, YBX2
Column: supp_jem.20130736_JEM_20130736_TableS2.xlsx-sig6nolsc_txt-Unnamed_1204
Caption: Supplemental Material

Genes (5): SGTA, YIF1A, TRIM46, PSMD2, NIN
Column: supp_jem.20130736_JEM_20130736_TableS2.xlsx-sig6nolsc_txt-Unnamed_1205
Caption: Supplemental Material

Genes (5): SH3BGR, PTBP1, ZC3HAV1, NKIRAS1, TSC22D3
Column: supp_jem.20130736_JEM_20130736_TableS2.xlsx-sig6nolsc_txt-Unnamed_1208
Caption: Supplemental Material

Genes (5): SH3BP2, TSPAN1, ZCCHC14, NME4, JMJD6
Column: supp_jem.20130736_JEM_20130736_TableS2.xlsx-sig6nolsc_txt-Unnamed_1209
Caption: Supplemental Material

Genes (5): TSPAN3, SHANK1, ZDHHC18, PTEN, NME7
Column: supp_jem.20130736_JEM_20130736_TableS2.xlsx-sig6nolsc_txt-Unnamed_1210
Caption: Supplemental Material

Genes (5): FIS1, SHARPIN, NMI, PTGES, ZDHHC3
Column: supp_jem.20130736_JEM_20130736_TableS2.xlsx-sig6nolsc_txt-Unnamed_1211
Caption: Supplemental Material

Genes (5): TTC23, NMT2, PTGES2, SHB, ZFP36
Column: supp_jem.20130736_JEM_20130736_TableS2.xlsx-sig6nolsc_txt-Unnamed_1212
Caption: Supplemental Material

Genes (5): NLRC5, PTGS1, ZFP36L1, TTC9, SHH
Column: supp_jem.20130736_JEM_20130736_TableS2.xlsx-sig6nolsc_txt-Unnamed_1213
Caption: Supplemental Material

Genes (5): ZFP36L2, NOP56, PTGS2, SIGLEC7, TUBA1C
Column: supp_jem.20130736_JEM_20130736_TableS2.xlsx-sig6nolsc_txt-Unnamed_1214
Caption: Supplemental Material

Genes (5): NPAT, ZFPL1, SIL1, TUBB2A, PTHLH
Column: supp_jem.20130736_JEM_20130736_TableS2.xlsx-sig6nolsc_txt-Unnamed_1215
Caption: Supplemental Material

Genes (5): PMEL, ZFYVE21, PTK2B, TUBB4B, NPDC1
Column: supp_jem.20130736_JEM_20130736_TableS2.xlsx-sig6nolsc_txt-Unnamed_1216
Caption: Supplemental Material

Genes (5): SIM2, NPR2, ZNF185, TUBGCP2, PTP4A1
Column: supp_jem.20130736_JEM_20130736_TableS2.xlsx-sig6nolsc_txt-Unnamed_1217
Caption: Supplemental Material

Genes (5): SIRT2, TYK2, PTPN12, NPTX2, ZNF236
Column: supp_jem.20130736_JEM_20130736_TableS2.xlsx-sig6nolsc_txt-Unnamed_1219
Caption: Supplemental Material

Genes (5): NPTXR, SIRT5, ZNF460, PTPN23, UAP1L1
Column: supp_jem.20130736_JEM_20130736_TableS2.xlsx-sig6nolsc_txt-Unnamed_1220
Caption: Supplemental Material

Genes (5): UBA1, ECSIT, NQO2, PTPRB, ZNF282
Column: supp_jem.20130736_JEM_20130736_TableS2.xlsx-sig6nolsc_txt-Unnamed_1221
Caption: Supplemental Material

Genes (5): SIVA1, PTPRE, UBE2A, NR2F1, ZNF35
Column: supp_jem.20130736_JEM_20130736_TableS2.xlsx-sig6nolsc_txt-Unnamed_1222
Caption: Supplemental Material

Genes (5): UBE2L6, NR4A2, PTPRS, ZNF365, SIX6
Column: supp_jem.20130736_JEM_20130736_TableS2.xlsx-sig6nolsc_txt-Unnamed_1223
Caption: Supplemental Material

Genes (5): SKI, UBE3B, NR4A3, ZNF549, PTX3
Column: supp_jem.20130736_JEM_20130736_TableS2.xlsx-sig6nolsc_txt-Unnamed_1224
Caption: Supplemental Material

Genes (5): NRTN, UCP2, PVR, SLC11A1, ZER1
Column: supp_jem.20130736_JEM_20130736_TableS2.xlsx-sig6nolsc_txt-Unnamed_1226
Caption: Supplemental Material

Genes (5): UNC45A, SLC12A3, NECTIN2, ZYX, NSF
Column: supp_jem.20130736_JEM_20130736_TableS2.xlsx-sig6nolsc_txt-Unnamed_1227
Caption: Supplemental Material

Paper: PMC3892968 (part 10 of 10)
